Paper: PMC7679469
Gene lists read by software from the paper's tables and supplementary files (Rummagene). Names were converted to human gene symbols, whatever the organism studied; row order is not kept.

Column: main.nxml--Formulation_code
Caption: composed of 25% w/v PF127 (F1) was gelled at the temperature below 25 °C (**Table 2**)  Tgel of PF127 formulations with different concentrations of PEG400, AuNPs-CLRE and AuNPs-HLRE, n = 3F1 (blank)F2F3F4F5F6F7F8F9F10F11
Genes (9): F10, F3, F7, F2, ATP5PF, F5, F11, F9, F8
